Paper: PMC13677909
Source: Rummagene, which extracts columns of genes from supplementary tables. Genes are given as human symbols even where the study used another organism, and not in the table's order.

Column: DataSheet1.pdf-2-CD14
Genes (9): KLRF1, FCGR3B, ITGAE, CD38, KLRK1, CD19, CD69, NCAM1, KLRB1
